Paper: PMC6951272
Source: Rummagene, which extracts columns of genes from supplementary tables. Genes are given as human symbols even where the study used another organism, and not in the table's order.

Column: main.nxml--Locus
Caption: The related parameters of genetic diversity were calculated and summarized in Table 4, **Table 5**  Summary of genetic statistics and Wright's F-statistics of each loci for H. aridicolaHA1HA4HA5HA6HA7HA8HA9HA10HA13HA14Mean
Genes (6): KRT31, KRT38, KRT34, KRT35, KRT36, KRT37
